Paper: PMC7316857
Source: Rummagene, which extracts columns of genes from supplementary tables. Genes are given as human symbols even where the study used another organism, and not in the table's order.

Column: 41598_2020_Article_67035.nxml--Gene
Caption: conditions to which the Acanthamoeba cells were exposed are shown in Tables 3 and **4**  Comprehensive ranking of RGs based on data obtained from different experimental conditions. (ASAC; all strains, all conditions. LOG/STAT; LOG/STAT cultures. LOG; only LOG cultures. HS; heat shock cultures. OS; oxidative stress with H2O2. EN; encysting cultures. Neff; strain Neff LOG/STAT/HS/OS/EN data combined)18SQVGAPDH18ST4HPRTRasCG6PDTBPACTPBGD
Genes (6): G6PD GAPDH HMBS HPRT1 TBP TPI1

Column: 41598_2020_Article_67035.nxml--NormFinder; 41598_2020_Article_67035.nxml--BK; 41598_2020_Article_67035.nxml--Compr_Ranking; 41598_2020_Article_67035.nxml--LOG_STAT; 41598_2020_Article_67035.nxml--LOG; and 1 more
Genes (5): G6PD GAPDH HMBS HPRT1 TBP
